Paper: PMC8822319
Gene lists read by software from the paper's tables and supplementary files (Rummagene). Names were converted to human gene symbols, whatever the organism studied; row order is not kept.

Column: ECAM2022-5536266.nxml--Gene_name
Caption: nodes are more than twice the value and twice the center of this value (**Table 3**)  Topological parameter information table for targetsPTGS2/COX2IL-6MAPK14TNF-αMAPK3TP53IL2MAPK8IL10CASP3CD40LGCXCL10NF-κB1IL4IL1βCASP8NOS2IL8MAPK1EGFR
Genes (17): IL2, IL1A, IL10, CASP8, IL6, EGFR, MAPK14, CD40LG, CXCL8, TP53, IL4, NOS2, MAPK1, MAPK8, CXCL10, CASP3, MAPK3
